Paper: PMC9362995
Source: Rummagene, which extracts columns of genes from supplementary tables. Genes are given as human symbols even where the study used another organism, and not in the table's order.

Column: nihms-1824944.nxml--Gene
Caption: 36B4NRP2RB1TP53-common 1CHGASypSOX2Ezh2Enolase 2 (NSE2)AURKAMYCNASCL1Synapsin1Synapsin2SEPTIN1SEPTIN6SCAMP5ARPC5CDC42Rab3C
Genes (12): ARPC5, ASCL1, AURKA, CDC42, CHGA, MYCN, NRP2, RB1, SCAMP5, SEPTIN1, SEPTIN6, SOX2
